Paper: PMC11973318
Source: Rummagene, which extracts columns of genes from supplementary tables. Genes are given as human symbols even where the study used another organism, and not in the table's order.

Column: Table1.docx-0-Protein
Genes (5): METTL14, METTL3, VIRMA, WTAP, ZC3H13

Column: Table1.docx-1-Protein
Genes (6): ALKBH1, ALKBH3, ALKBH7, FTO, NOP2, YTHDC1
